Paper: PMC10274772 (part 4 of 5)
Source: Rummagene, which extracts columns of genes from supplementary tables. Genes are given as human symbols even where the study used another organism, and not in the table's order.

Column: media-4.xlsx-cluster5_633genes-Gene_name
Caption: analysis, and detected 435 genes that were differentially expressed between TCDD-treated siCtrl and siTFAP2A (**Supplementary Data 4**)
Genes (627): ABCB8 ABHD17C ABLIM1 ABLIM2 ABRACL ACER1 ACER3 ACLY ACOX1 ACOX3 ACP7 ACSS2 ACTR3 ACYP1 ADAP2 ADGRE2 ADGRF1 ADGRG6 ADI1 ADORA2B AFAP1L1 AHSA1 AK7 AKR1A1 AKR1C1 ALDH1A3 ALDH3B2 ALOX15B AMPD3 ANAPC11 ANKRD22 ANXA1 ANXA9 AP1S1 APEH AQP9 ARF6 ARHGAP19 ARHGEF10L ARHGEF39 ARL6IP1 ARLN ARMCX6 ARPC1A ARPC5L ASMTL ASPM ASPRV1 ATG16L2 ATG4D ATOX1 ATP10B ATP13A3 ATP5F1A ATP5MC1 ATP5MC2 ATP5MC3 ATP5ME ATP5MF ATP5MG ATP5MJ ATP5PO ATP7A AURKA AURKAIP1 B3GNT3 B4GALNT3 B4GALT3 BCAP31 BCAR3 BDH1 BEX1 BLNK BMAL2 BNIP1 BOLA1 BPIFC BRAT1 BSDC1 BUD23 BZW1 C14orf119 C6orf141 CA2 CAB39 CALB2 CALML5 CAND1 CAPRIN2 CARD18 CASP1 CAT CCDC61 CCNB1 CCNB2 CD59 CDC25B CDC25C CDH16 CDK5RAP1 CEMIP CENPA CENPF CEP72 CFAP20DC CHMP2B CHST2 CIAO2B CIDEA CKS2 CLDN17 CLIC1 CLIC3 CLMP CMTR2 CNFN CNOT11 CNTN1 COA4 COMMD1 COX15 COX16 COX17 COX4I1 COX5A COX6B1 COX7A2 COX7B COXFA4 CPNE3 CRABP2 CRCT1 CRISPLD2 CSTB CTNNBIP1 CTNNBL1 CTNND1 CUTC CXCR2 CYB561D2 CYB5A CYB5R2 CYC1 CYCS CYP1A1 CYP1B1 CYP4F22 CYSRT1 CYYR1 CZIB DDAH2 DDB1 DEF8 DEGS2 DENND2C DENND2D DEPDC1 DEPDC1B DHRS1 DHRS7B DHRS9 DIMT1 DLGAP5 DLL1 DMKN DMWD DRAP1 DRG1 DRG2 DSC2 DSG1 DUOX1 DUS2 DUSP22 DUSP7 DYNLT2B ECHS1 ECI2 EEIG2 EHHADH EIF2S1 EIF3I EIF6 ELOB ELOVL1 EMC4 EMG1 EML1 EPHA1 ERBB3 ERH EXOC3 EXOSC4 EXT2 FABP5 FAM110C FAM89A FBF1 FBL FBXO3 FBXO33 FBXO36 FCHSD1 FERMT1 FGFBP1 FIS1 FLG FLVCR2 FOCAD FRMD8 GALE GALNT1 GAS2L3 GBP6 GDA GDE1 GDPD2 GET3 GGA1 GGT6 GIGYF1 GIPR GJA1 GJB4 GJB5 GJB6 GLTP GNA15 GPR15LG GRB7 GRHL1 GRK2 GSDMA GSTM3 GSTP1 H1-3 H2AZ1 H2AZ2 HDAC1 HERC1 HLA-G HMGB2 HPSE HRAS HRH1 HSBP1 HYAL1 HYLS1 ID2 IDH2 IDH3B IGFL1 IGSF3 IL13RA2 IL1A IL1B IL1R2 IL20RA IL33 IL36RN IL38 IMPA2 INO80C IPPK IRAK2 ITGB7 ITPA IVL JMJD4 JMJD7 JTB KAT8 KCNN4 KEAP1 KIAA1191 KIF14 KIF20A KIRREL1 KLK10 KLK11 KREMEN2 KRT17 KRT18 KRT6A KRT6B KRT6C KRT79 KRT80 KRTDAP KYAT1 LAGE3 LAMTOR1 LAMTOR4 LBR LCE3E LDHC LIN54 LIPG LIPH LIPN LPAR3 LPCAT4 LPIN1 LRIG1 LRPAP1 LRRC8A LSM2 LSM4 LSM7 MAD2L1 MAFG MALT1 MAN2C1 MANSC1 MAP3K5 MAP3K9 MAPK13 MBD2 MBD3 MCTS1 MCU MDFIC MED4 METRNL METTL2A MFAP5 MGMT MIIP MINDY1 MIS18A MKS1 MMAB MMP1 MMRN2 MOB2 MPRIP MPV17 MRE11 MREG MRPL11 MRPL14 MRPL22 MRPL23 MRPL50 MRPS16 MRPS26 MTCH2 MTG2 MTPN MVD MYL6 MYO5B NAA38 NAB2 NAPRT NDC80 NDUFA11 NDUFA2 NDUFA8 NDUFB2 NDUFB6 NDUFB7 NEDD8 NEK2 NEMP1 NGEF NHP2 NICOL1 NIF3L1 NIPAL4 NME1 NMT1 NOP10 NQO2 NSDHL NTHL1 NTPCR NUDT1 NUDT15 NUDT16L1 NUDT8 NUF2 NUP205 NXT2 ODC1 ODF2 OLFML3 OTUB2 OXSR1 PAG1 PAIP2B PAK6 PANK4 PBK PCSK6 PCSK9 PDCD6 PEBP1 PET117 PEX3 PFAS PFKM PGLYRP3 PGM2 PGRMC1 PHB2 PHLDB3 PHPT1 PI3 PIF1 PIH1D1 PIM1 PKIB PKP3 PLA2G4B PLA2G4E PLAU PLEKHH2 PLS1 PLS3 PNKD PODNL1 POLR2G POMP POR PPP1R7 PPP4R1 PRDX1 PRR11 PRR9 PRRG4 PRSS3 PSMB3 PSMB5 PSMB6 PSMB7 PSMD4 PSMD7 PSRC1 PTGS2 PTPN3 PYCR2 PYGL PYM1 QRSL1 QSOX1 RAB11FIP1 RAB12 RAB25 RAB3D RABEPK RAD51B RAET1L RASIP1 RBM3 RBM47 RBX1 RCC1 RELCH RGS20 RHBDL2 RHCG RHOD RHOV RIN1 RNASEH2C RNF11 RNF220 RNF222 RPA3 RPL29 RPL3 RPL39L RPS16 RRAD RTCB RUMY1 RUMY2 RUMY4 RUVBL2 S100A14 S100A2 S100A9 SAAL1 SBSN SDHA SDHC SDR42E1 SEC13 SELENOO SELENOT SELENOW SEMA3A SERPINB1 SERPINB4 SERPINB5 SF3B1 SF3B3 SFT2D2 SGSM3 SIPA1L2 SKIC8 SLC10A6 SLC20A1 SLC20A2 SLC37A2 SLC5A1 SLC68A1 SLC7A8 SLC8B1 SLCO4A1 SLURP1 SMIM5 SMS SNRK SNRPB SNRPE SNRPF SNX9 SOD1 SOWAHB SPAG9 SPG7 SPICE1 SPIN4 SPRR1A SPRR1B SPRR2D SPRR2E SPRR2G SPRYD3 SPTB SQOR SRBD1 SSNA1 ST3GAL3 ST6GALNAC1 STAT5B STAT6 STAU2 STK39 STOML2 STRIP2 STX10 STYK1 SUB1 SULT2B1 SUSD1 SVIP SYNGR1 SYNM TAF8 TANC1 TBL3 TDP1 TDRKH TEFM TEX30 TGFA THAP11 TIMM10 TIMM13 TIMM8B TIPE3 TKT TM7SF2 TMBIM1 TMEM126A TMEM160 TMEM171 TMEM203 TMEM218 TMEM259 TMEM38B TMEM79 TMEM9 TMPRSS13 TMSB10 TMTC1 TNFRSF12A TNNT1 TNNT2 TPCN1 TRAPPC2L TRIM7 TRMT112 TROAP TRPC4AP TSC22D1 TSPYL1 TSR3 TTC39A TTK TUBB2A TUFM TXN TXNRD1 TYRO3 UBB UGCG UGT1A7 UPK1B UQCC1 UQCC3 UQCRFS1 USF1 USP6NL VAMP8 VILL VIRMA VMP1 VPS16 VPS29 VPS51 VSIG10L WNT7B XDH XKRX YAP1 ZBED2 ZBTB43 ZDHHC20 ZMIZ2 ZNF185 ZNF790 ZNHIT1 ZPR1

Column: media-4.xlsx-cluster6_748genes-Ensembl_ID
Caption: analysis, and detected 435 genes that were differentially expressed between TCDD-treated siCtrl and siTFAP2A (**Supplementary Data 4**)
Genes (736): AAR2 AARS2 ABCG2 ABHD17A ABL2 ABT1 ACAA1 ACAD9 ACAT2 ACO1 ACO2 ACP5 ACTR1A ADAM15 ADGRF4 ADGRL1 ADPRS ADRM1 AFG2A AFG3L2 AHCY AK1 AKAP7 AKR1B10 AKT2 ALDH16A1 AMBRA1 ANKRD29 ANKRD30BL ANKRD9 ANO9 ANTXR2 ANXA6 AP2A1 AP2S1 APEX2 APRT ARAP2 ARF1 ARF3 ARHGAP31 ARHGEF1 ARHGEF16 ARHGEF19 ARID5B ARL4C ARL5A ARPC4 ATAD3A ATAD3B ATP6V0E1 ATPSCKMT BABAM1 BANF1 BAP1 BCL2L12 BCO2 BICD2 BIRC5 BLOC1S1 BLTP2 BMP2 BOK BRI3BP BTBD2 BTBD6 C11orf24 C11orf68 C1orf122 C1orf159 C5orf46 C6orf89 CA12 CACYBP CAMSAP1 CANT1 CAP1 CAPN1 CBR1 CCDC124 CCDC22 CCDC69 CCHCR1 CCM2 CCNE1 CCNF CDC23 CDC42EP1 CDC42EP2 CDC45 CDK14 CDT1 CELF1 CENPB CENPI CENPW CENPX CEP131 CEP85 CFAP251 CFL1 CHCHD1 CHMP1A CHMP7 CHPF CHPT1 CHRNA5 CHTF18 CHTOP CIAO1 CIB1 CITED4 CKMT1B CLDN4 CLUH CMTM7 COA3 COMMD4 COMMD9 COPRS COPS7A COPS9 COPZ1 COQ3 CPT1A CPTP CRLF1 CSKMT CSTPP1 CTTN CUEDC2 CWF19L1 CXXC1 CYB561A3 CYBA CYTH2 DARS2 DBI DCAF15 DDX39A DDX41 DDX54 DEGS1 DHX30 DLC1 DLX2 DNAJB6 DNAJC5 DOCK10 DOHH DONSON DPCD DPF1 DPP3 DPP4 DSCC1 DSN1 DTYMK DUOXA1 DUS1L DUSP10 DUSP4 DUT DYNC2I2 DYNLL1 DZIP1 E2F2 EBNA1BP2 EBP EFHC2 EFNB1 EFTUD2 EI24 EIF1AD EIF2B3 EIF3D EIF4E2 ELK1 EME1 ENO1 ENSA ENTPD1 EPHA2 EPHB6 EPN1 ERAL1 ERBB2 ERCC1 ESPL1 ETV4 EWSR1 EXOC2 EXOSC6 F2RL1 F3 FAAP100 FADS1 FAM32A FAM81A FANCD2 FANCG FANCI FASTKD4 FBXL18 FBXW5 FBXW9 FCHSD2 FDPS FHOD1 FIRRM FKBP8 FNDC4 FOXN3 FOXRED1 FSCN1 FSTL1 FUT2 FXYD5 G3BP1 G6PD GALNT14 GAS2L1 GAS7 GATB GBP2 GCLM GCN1 GEMIN6 GFUS GINS1 GINS4 GIPC2 GLA GLB1L2 GLYCTK GM2A GMEB2 GMFB GMPS GNAI1 GOLGA7B GON7 GOT2 GPAA1 GPANK1 GPR153 GPR157 GPRIN1 GRAMD4 GRHL3 GRK5 GRK6 GRPEL1 GSDMC GSN GSTA4 GUK1 H2AC11 H2AC21 H2BC13 H2BC26 H3C13 H4C16 H4C3 HADH HARS1 HAT1 HAUS1 HAUS5 HAUS6 HCAR3 HDAC3 HEATR3 HES4 HES5 HIP1R HIVEP2 HMBS HMG20B HMGB1 HMGCR HMGN2 HMGXB3 HNMT HNRNPK HOXB2 HPCAL1 HS3ST1 HSD17B10 HSD3B7 HSP90AB1 HSPA4L HSPB8 HSPBP1 IBA57 ICMT IDE IDH3A IER3 IGFBP6 IGFL3 IGSF9 IL20 IL36G IMP3 INPP5B INTS1 INTS5 IQGAP3 IRF2BP2 IRF2BPL IRX1 ITGB1BP1 ITGB5 ITPKB KALRN KAT5 KATNB1 KCNK7 KDM1A KDM2A KDM4B KIF18B KIF1C KIF22 KIF3B KLF4 KLHDC3 KLHL18 KLHL21 KLK5 KRT1 KRT10 KRT14 KRT2 KRT31 LAD1 LAPTM4B LARGE1 LAS1L LCE3D LDAH LEMD3 LGALS7B LLGL1 LMO7 LRATD1 LRIG3 LRP10 LRRC20 LRRC41 LSM10 LSM6 LSS LY6D LY6K LYPD3 MACC1 MACROH2A1 MAFF MAP1S MAP2K2 MAP3K11 MAP7D1 MAPK3 MAPKAPK3 MAPRE2 MARK4 MBNL3 MCM8 MDFI MDH2 MEA1 MED15 MELK MEST METTL16 MFAP3 MGST2 MICB MIPEP MLF2 MLKL MMP10 MMP3 MPDU1 MPP7 MRFAP1 MRPL12 MRPL16 MRPL17 MRPL20 MRPL27 MRPL41 MRPS11 MRPS12 MRPS18C MRPS34 MRPS6 MRPS7 MRTO4 MTARC1 MTCH1 MTFR2 MTHFD1 MTSS1 MTX1 MYH14 NABP2 NAGK NAXE NCAPD2 NCAPG2 NCAPH2 NCCRP1 NDC1 NDRG2 NDRG4 NDUFAF4 NDUFB4 NDUFV1 NEBL NECAP2 NEK7 NELFB NELFCD NELFE NENF NFKBIA NHERF1 NIBAN2 NIPSNAP1 NLRP2 NLRX1 NOC2L NOP9 NQO1 NR1H2 NR2C2AP NSG1 NSMF NTMT1 NUP155 NUP188 NUP35 NUP85 NUP93 OAF OAZ2 OGDH OIP5 ORC6 OSBPL5 OST4 PAF1 PAFAH1B3 PALB2 PALMD PANK3 PAQR4 PARD6G PAXX PCGF3 PCLAF PDAP1 PDE4B PEPD PFKL PGAM5 PGD PGK1 PHYHIP PIK3R4 PIMREG PIN1 PKM PLA2G15 PLA2G7 PLAT PLAUR PLBD1 PLCB3 PLCG1 PLIN3 PLOD1 PNKP PNP POC1A PODXL2 POGLUT3 POLD2 POLQ POLR2C POLR2E POLR2F POLR2H POLR2I POLR2L POLR3A POMK POP5 POU2F3 PPIA PPIH PPM1F PPP1CA PPP2CA PPP2R1A PPP2R3C PPP4C PPP6R2 PRDM1 PRDX2 PRKX PROM2 PRXL2A PRXL2B PSD4 PSMC1 PSMC3 PSMD1 PSMD13 PSMD2 PSMD3 PSMD8 PTDSS2 PTPRU PUF60 PWP2 PXMP4 PYCARD QPRT QRICH1 RAB1B RAC2 RAD51AP1 RAD54L RANBP1 RAPGEF4 RASGEF1B RBM42 REEP4 RELA RFC3 RFFL RFT1 RFX5 RGS2 RMI2 RNASEH2A RNF167 RNF168 RNF19B RNF40 RPL26L1 RPL27 RPL7L1 RPS15 RPS26 RPS6KA4 RPS6KB2 RPTN RRM1 RRP1 RRP7A RUVBL1 S100A16 SACK1H SAMM50 SDC1 SDF2 SDHAF2 SEC24C SEC61B SEMA3F SEPTIN8 SERF2 SERPINA12 SERPINB2 SF3B5 SFXN2 SFXN4 SFXN5 SH2D2A SH2D5 SH3GLB2 SHARPIN SHKBP1 SHMT1 SHPK SHROOM3 SIGMAR1 SIPA1 SIVA1 SLC12A4 SLC15A1 SLC16A3 SLC25A1 SLC25A10 SLC25A15 SLC25A17 SLC25A5 SLC2A6 SLC30A6 SLC35A2 SLC44A2 SLC61A1 SLC66A2 SLC6A11 SLC75A1 SMYD2 SNRNP70 SNRPA1 SORD SOX15 SPC24 SPC25 SPRED1 SPRING1 SPRR2A ST14 ST6GALNAC6 STARD7 STING1 STK11IP STK25 STK32B STX6 SUMO2 SYTL4 TACSTD2 TADA2B TAF1C TAGLN2 TALDO1 TAP2 TAPBP TBC1D16 TCIRG1 TEDC1 TEDC2 THAP4 THOP1 TIMCC TIMELESS TIMM50 TMED8 TMEM106C TMEM109 TMEM208 TMEM41A TMEM54 TMEM98 TMTC4 TNFAIP3 TNFRSF1A TNFRSF21 TOLLIP TOMM22 TOMM40L TOPBP1 TOR3A TOR4A TP53I11 TPI1 TRABD TRAF2 TRAF7 TRAPPC10 TRIB2 TRIM16 TRIP13 TRMT1 TRMT2B TRUB2 TSEN34 TSPAN3 TSR1 TSSC4 TTC22 TTC38 TTF2 TUBA1B TUBB4B TUBGCP2 TUT7 TXN2 TYK2 UBA1 UBAC1 UBC UBE2N UBE2S UBE2T ULK3 UQCR10 URM1 USP5 UTP18 UTP6 VARS1 VASN VCF2 VCP VPS35L VPS4A VPS72 VSNL1 VWA1 WBP1L WDHD1 WDR53 WDR55 WDR62 WIPI2 WLS WSB2 XRCC3 XRCC6 YOD1 YPEL3 YRDC YWHAB YWHAQ ZBTB17 ZBTB7C ZDHHC12 ZFP91 ZGRF1 ZNF143 ZNF317 ZNF598 ZNF710 ZNF787 ZNF85 ZNRD2

Column: media-4.xlsx-cluster6_748genes-Gene_name
Caption: analysis, and detected 435 genes that were differentially expressed between TCDD-treated siCtrl and siTFAP2A (**Supplementary Data 4**)
Genes (742): AAR2 AARS2 ABCG2 ABHD17A ABL2 ABT1 ACAA1 ACAD9 ACAT2 ACO1 ACO2 ACP5 ACTR1A ADAM15 ADGRF4 ADGRL1 ADPRS ADRM1 AFG2A AFG3L2 AHCY AK1 AKAP7 AKR1B10 AKT2 ALDH16A1 AMBRA1 ANKRD29 ANKRD30BL ANKRD9 ANO9 ANTXR2 ANXA6 AP2A1 AP2S1 APEX2 APRT ARAP2 ARF1 ARF3 ARHGAP31 ARHGEF1 ARHGEF16 ARHGEF19 ARID5B ARL4C ARL5A ARPC4 ATAD3A ATAD3B ATP6V0E1 ATPSCKMT BABAM1 BANF1 BAP1 BCL2L12 BCO2 BICD2 BIRC5 BLOC1S1 BLTP2 BMP2 BOK BRI3BP BTBD2 BTBD6 C11orf24 C11orf68 C1orf122 C1orf159 C5orf46 C6orf89 CA12 CACYBP CAMSAP1 CANT1 CAP1 CAPN1 CBR1 CCDC124 CCDC22 CCDC69 CCHCR1 CCM2 CCNE1 CCNF CDC23 CDC42EP1 CDC42EP2 CDC45 CDK14 CDT1 CELF1 CENPB CENPI CENPW CEP85 CFAP251 CFL1 CHCHD1 CHMP1A CHMP7 CHPF CHPT1 CHRNA5 CHTF18 CHTOP CIAO1 CIB1 CITED4 CKMT1B CLDN4 CLUH CMTM7 COA3 COMMD4 COMMD9 COPRS COPS7A COPS9 COPZ1 COQ3 CPT1A CPTP CRLF1 CSKMT CSTPP1 CTTN CUEDC2 CWF19L1 CXXC1 CYB561A3 CYBA CYTH2 DARS2 DBI DCAF15 DDX39A DDX41 DDX54 DEGS1 DHX30 DLC1 DLX2 DNAJB6 DNAJC5 DOCK10 DOHH DONSON DPCD DPF1 DPP3 DPP4 DSCC1 DSN1 DTYMK DUOXA1 DUS1L DUSP10 DUSP4 DUT DYNC2I2 DYNLL1 DZIP1 E2F2 EBNA1BP2 EBP EFHC2 EFNB1 EFTUD2 EI24 EIF1AD EIF2B3 EIF3D EIF4E2 ELK1 EME1 ENO1 ENSA ENTPD1 EPHA2 EPHB6 EPN1 ERAL1 ERBB2 ERCC1 ESPL1 ETV4 EWSR1 EXOC2 EXOSC6 F2RL1 F3 FAAP100 FADS1 FAM32A FAM81A FANCD2 FANCG FANCI FASTKD4 FBXL18 FBXW5 FBXW9 FCHSD2 FDPS FHOD1 FIRRM FKBP8 FNDC4 FOXN3 FOXRED1 FSCN1 FSTL1 FUT2 FXYD5 G3BP1 G6PD GALNT14 GAS2L1 GAS7 GATB GBP2 GCLM GCN1 GEMIN6 GFUS GINS1 GINS4 GIPC2 GLA GLB1L2 GLYCTK GM2A GMEB2 GMFB GMPS GNAI1 GOLGA7B GON7 GOT2 GPAA1 GPANK1 GPR153 GPR157 GPRIN1 GRAMD4 GRHL3 GRK5 GRK6 GRPEL1 GSDMC GSN GSTA4 GUK1 H2AC11 H2AC14 H2AC21 H2BC13 H2BC26 H3C10 H3C13 H3C6 H3C7 H3C8 H4C1 H4C13 H4C16 H4C2 H4C3 H4C5 H4C9 HADH HARS1 HAT1 HAUS1 HAUS5 HAUS6 HCAR3 HDAC3 HEATR3 HES4 HES5 HIP1R HIVEP2 HMBS HMG20B HMGB1 HMGCR HMGN2 HMGXB3 HNMT HNRNPK HOXB2 HPCAL1 HS3ST1 HSD17B10 HSD3B7 HSP90AB1 HSPA4L HSPB8 HSPBP1 IBA57 ICMT IDE IDH3A IER3 IGFBP6 IGFL3 IGSF9 IL20 IL36G IMP3 INPP5B INTS1 INTS5 IQGAP3 IRF2BP2 IRF2BPL IRX1 ITGB1BP1 ITGB5 ITPKB KALRN KAT5 KATNB1 KCNK7 KDM1A KDM2A KDM4B KIF18B KIF1C KIF22 KIF3B KLF4 KLHDC3 KLHL18 KLHL21 KLK5 KRT1 KRT10 KRT14 KRT2 KRT31 LAD1 LAPTM4B LARGE1 LAS1L LCE3D LDAH LEMD3 LGALS7B LLGL1 LMO7 LRATD1 LRIG3 LRP10 LRRC20 LRRC41 LSM10 LSM6 LSS LY6D LY6K LYPD3 MACC1 MACROH2A1 MAFF MAP1S MAP2K2 MAP3K11 MAP7D1 MAPK3 MAPKAPK3 MAPRE2 MARK4 MBNL3 MCM8 MDFI MDH2 MEA1 MED15 MELK MEST METTL16 MFAP3 MGST2 MICB MIPEP MLF2 MLKL MMP10 MMP3 MPDU1 MPP7 MRFAP1 MRPL12 MRPL16 MRPL17 MRPL20 MRPL27 MRPL41 MRPS11 MRPS12 MRPS18C MRPS34 MRPS6 MRPS7 MRTO4 MTCH1 MTFR2 MTHFD1 MTSS1 MTX1 MYH14 NABP2 NAGK NAXE NCAPD2 NCAPG2 NCAPH2 NCCRP1 NDC1 NDRG2 NDRG4 NDUFAF4 NDUFB4 NDUFV1 NEBL NECAP2 NEK7 NELFB NELFCD NELFE NENF NFKBIA NHERF1 NIBAN2 NIPSNAP1 NLRP2 NLRX1 NOC2L NOP9 NQO1 NR1H2 NR2C2AP NSG1 NSMF NTMT1 NUP155 NUP188 NUP35 NUP85 NUP93 OAF OAZ2 OGDH OIP5 ORC6 OSBPL5 OST4 PAF1 PAFAH1B3 PALB2 PALMD PANK3 PAQR4 PARD6G PAXX PCGF3 PCLAF PDAP1 PDE4B PEPD PFKL PGAM5 PGD PGK1 PHYHIP PIK3R4 PIMREG PIN1 PKM PLA2G15 PLA2G7 PLAT PLAUR PLBD1 PLCB3 PLCG1 PLIN3 PLOD1 PNKP PNP POC1A PODXL2 POGLUT3 POLD2 POLQ POLR2C POLR2E POLR2F POLR2H POLR2I POLR2L POLR3A POMK POP5 POU2F3 PPIA PPIH PPM1F PPP1CA PPP2CA PPP2R1A PPP2R3C PPP4C PPP6R2 PRDM1 PRDX2 PRKX PROM2 PRXL2A PRXL2B PSD4 PSMC1 PSMC3 PSMD1 PSMD13 PSMD2 PSMD3 PSMD8 PTDSS2 PTPRU PUF60 PWP2 PXMP4 PYCARD QPRT QRICH1 RAB1B RAC2 RAD51AP1 RAD54L RANBP1 RAPGEF4 RASGEF1B RBM42 REEP4 RELA RFC3 RFFL RFT1 RFX5 RGS2 RMI2 RNASEH2A RNF167 RNF168 RNF19B RNF40 RPL26L1 RPL27 RPL7L1 RPS15 RPS26 RPS6KA4 RPS6KB2 RPTN RRM1 RRP1 RRP7A RUVBL1 S100A16 SACK1H SAMM50 SDC1 SDF2 SDHAF2 SEC24C SEC61B SEMA3F SERF2 SERPINA12 SERPINB2 SF3B5 SFXN2 SFXN4 SFXN5 SH2D2A SH2D5 SH3GLB2 SHARPIN SHKBP1 SHMT1 SHPK SHROOM3 SIGMAR1 SIPA1 SIVA1 SLC12A4 SLC15A1 SLC16A3 SLC25A1 SLC25A10 SLC25A15 SLC25A17 SLC25A5 SLC2A6 SLC30A6 SLC35A2 SLC44A2 SLC61A1 SLC66A2 SLC6A11 SLC75A1 SMYD2 SNRNP70 SNRPA1 SORD SOX15 SPC24 SPC25 SPRED1 SPRING1 SPRR2A ST14 ST6GALNAC6 STARD7 STING1 STK11IP STK25 STK32B STX6 SUMO2 SYTL4 TACSTD2 TADA2B TAF1C TAGLN2 TALDO1 TAP2 TAPBP TBC1D16 TCIRG1 TEDC1 TEDC2 THAP4 THOP1 TIMCC TIMELESS TIMM50 TMED8 TMEM106C TMEM109 TMEM208 TMEM41A TMEM54 TMEM98 TMTC4 TNFAIP3 TNFRSF1A TNFRSF21 TOLLIP TOMM22 TOMM40L TOPBP1 TOR3A TOR4A TP53I11 TPI1 TRABD TRAF2 TRAF7 TRAPPC10 TRIB2 TRIM16 TRIP13 TRMT1 TRMT2B TRUB2 TSEN34 TSPAN3 TSR1 TSSC4 TTC22 TTC38 TTF2 TUBA1B TUBB4B TUBGCP2 TUT7 TXN2 TYK2 UBA1 UBAC1 UBC UBE2N UBE2S UBE2T ULK3 UQCR10 URM1 USP5 UTP18 UTP6 VARS1 VASN VCF2 VCP VPS35L VPS4A VPS72 VSNL1 VWA1 WBP1L WDHD1 WDR53 WDR55 WDR62 WIPI2 WLS WSB2 XRCC3 XRCC6 YOD1 YPEL3 YRDC YWHAB YWHAQ ZBTB17 ZBTB7C ZDHHC12 ZFP91 ZGRF1 ZNF143 ZNF317 ZNF598 ZNF710 ZNF787 ZNF85 ZNRD2

Column: media-4.xlsx-cluster7_1118genes-Ensembl_ID
Caption: analysis, and detected 435 genes that were differentially expressed between TCDD-treated siCtrl and siTFAP2A (**Supplementary Data 4**)
Genes (1103): AAK1 AASDHPPT AASS ABCD4 ABI2 ACADSB ACAP2 ACP6 ACSF2 ACSF3 ACSL3 ACSS1 ACVR1 ACVR1B ADAM10 ADCY9 ADD3 ADGRG1 ADH5 ADNP AEBP2 AHNAK2 AHR AKAP6 AKAP9 AKT3 ALCAM ALDH6A1 ALG2 ALS2 AMIGO2 AMOTL2 ANAPC16 ANK2 ANKH ANKMY1 ANKMY2 ANKRD28 ANKRD36C ANKRD50 ANKRD6 ANP32B ANXA7 AOPEP AOX1 AP2A2 AP3M2 APBB2 APBB3 APH1B APP APPL1 ARB2A ARF4 ARFGAP3 ARFGEF1 ARHGAP10 ARHGAP12 ARHGAP21 ARHGAP26 ARHGAP35 ARHGAP42 ARHGAP5 ARHGEF10 ARHGEF28 ARHGEF7 ARID4A ARID4B ARL2BP ARL6IP5 ARMCX3 ARSD ARVCF ASAP1 ASF1A ASPHD2 ATF1 ATF2 ATF6 ATF6B ATF7IP2 ATM ATP11C ATP13A4 ATP2A2 ATP2B1 ATRN ATRX ATXN1 AUTS2 AXL AZI2 B4GALT6 BASP1 BAZ2A BBC3 BCAM BCAT1 BCL11A BCL2L1 BCL2L13 BEND6 BEND7 BET1L BEX2 BEX4 BFAR BHLHE41 BICD1 BLOC1S2 BLTP1 BLTP3A BMPR2 BOD1L1 BRD4 BRMS1L BTN2A1 BUD31 C12orf75 C14orf132 C1GALT1 C1RL C1orf216 C1orf54 C22orf23 C9orf85 CACFD1 CACNB1 CAMSAP2 CARF CARMIL1 CASK CASP3 CBLB CBX4 CCDC112 CCDC149 CCDC171 CCDC174 CCDC50 CCDC6 CCDC7 CCDC80 CCDC88C CCDC90B CCDC91 CCNA1 CCNDBP1 CCNT2 CCSER2 CCT6B CD109 CD164 CD226 CD86 CD99L2 CDC14A CDC42BPA CDC42SE2 CDH1 CDH3 CDH4 CDHR1 CDK13 CDK19 CDK2AP2 CDK9 CDKN2AIP CDNF CDV3 CEBPD CELF2 CEP68 CEP95 CERT1 CFAP263 CFAP68 CGRRF1 CHI3L2 CIART CIRBP CLASP1 CLGN CLIC4 CLMN CLN5 CLPTM1L CLSTN3 CLTCL1 CMKLR2 CMTM4 CNNM4 CNOT6 CNOT6L COA8 COBLL1 COG5 COL17A1 COL1A2 COL3A1 COL4A5 COL5A2 COL6A3 COQ8A COX19 CPD CPEB4 CPLANE2 CPQ CPSF4 CRAT CREB3L2 CRIM1 CRLS1 CRYAB CRYBG3 CSGALNACT2 CSNK1G1 CSNK2A1 CSRNP2 CTBP2 CTBS CTIF CTNNAL1 CTSK CUL7 CWC22 CXCL2 CYB5D2 CYBRD1 CYLD CYP20A1 CYP2R1 CYP2S1 CYP2U1 CYSTM1 CYTH3 DBN1 DCAF17 DCAF5 DCP2 DCUN1D2 DCUN1D4 DEAF1 DERL2 DGKE DHRS12 DHRS13 DIS3L DIXDC1 DKK3 DMD DMGDH DNAAF9 DNAH14 DNAJB2 DNAJB4 DNAJC1 DNAJC15 DNAJC18 DNAJC6 DNASE2 DOP1B DSC3 DSE DSG2 DST DTX4 DUSP12 DUSP16 DYRK3 DZIP3 EAF2 ECI1 ECPAS EDA2R EDN1 EEA1 EEF2 EEIG1 EFCAB7 EFEMP1 EFHC1 EFR3A EGFR EIF3J EIF4EBP1 EIF4ENIF1 EIF5 ELF2 ELMOD2 EMB EPB41 EPB41L4A EPS8 EPS8L2 ERAP1 ERBIN ERICH2 ERMP1 ERN1 ESYT2 ETFRF1 ETNK2 EVC EVC2 FADS3 FAM107B FAM110B FAM120AOS FAM171B FAM185A FAM193B FAM227B FAP FAR1 FASTKD3 FBLN1 FBXL2 FBXO11 FBXO25 FBXO32 FBXO4 FBXW7 FGD4 FGGY FIBIN FILIP1L FKBP5 FKBP9 FLRT2 FNBP1L FNBP4 FNDC3A FNDC3B FOLR3 FOXK2 FOXO3 FOXP4 FRMD4B FSBP FSD1L FSTL4 FYRD1 FZD10 FZD3 G6PC3 GABARAPL1 GCAT GCC1 GCC2 GCLC GDI1 GFPT1 GK GLB1 GLUL GNB1 GNPDA1 GOLGA8B GOLGB1 GOLPH3 GOLT1B GPCPD1 GPNMB GPR137B GPR176 GPR87 GRIP1 GSE1 GTF2A1 GTF2H1 GULP1 GZF1 H6PD HACD1 HACD2 HAGHL HDLBP HEATR1 HELZ HEPHL1 HGSNAT HILPDA HLCS HNRNPA1L2 HOXA9 HPS4 HSD17B8 HSF2BP HSPA9 ICA1 ICE1 ID4 IDH1 IFRD1 IFT38 IGF2BP2 IGF2BP3 IGF2R IL15 IL18 IL18R1 ILRUN IMMP2L IMPACT INKA2 INPP5D IRAK1BP1 IRS2 ISCU ITM2A ITM2B ITPRIPL2 ITSN1 JADE1 JAK1 JMJD1C JOSD1 JPH1 KANSL1 KANSL2 KANSL3 KCNJ5 KDM3A KIAA0319L KIAA0753 KIDINS220 KIF16B KIF26B KLC4 KLF8 KLHL29 KLHL5 KLHL8 KLHL9 KMT2E KMT5B KRABD4 KRI1 KRT15 KTN1 L3MBTL4 LACTB2 LAMA1 LAMA4 LAMB2 LAMB3 LAMP3 LAPTM4A LARP6 LCA5 LCA5L LCOR LDB1 LDLRAD3 LENG8 LEPROT LFNG LGALS3 LHFPL6 LIAS LIFR LIMS1 LIPA LITAF LMTK1 LONP1 LPAR2 LRAT LRBA LRCH3 LRP1 LRR1 LRRC8D LRRFIP2 LSM14B LTBP3 LURAP1L MACO1 MAP1B MAP1LC3B MAP2 MAP3K12 MAP3K2 MARCHF5 MARCHF6 MARCHF9 MARK1 MARVELD2 MBNL2 MCFD2 MCOLN3 MCTP1 MDM4 ME2 MED10 MEF2A MEF2D MET METTL4 METTL6 METTL8 MEX3C MFAP3L MGAT4A MIA3 MICAL2 MIER1 MIF4GD MKRN1 MLH1 MME MMP14 MMP2 MOCOS MPHOSPH9 MRAS MSANTD4 MSC MSI2 MSRB3 MT1X MTDH MTM1 MTMR3 MTRFR MTRR MTURN MTUS1 MXD4 MYADM MYO1B MYO1E MYO5A MYO6 MYO9A NAA35 NAP1L2 NAV2 NBPF1 NCK1 NCKAP5L NCOA2 NCOR1 NCR3LG1 NEDD4 NEK1 NEMF NEURL1B NFE2L1 NFIA NFIB NFIC NFYC NHLH2 NHSL1 NIBAN1 NID1 NIPAL2 NIPAL3 NIPSNAP2 NKTR NLRP1 NME6 NME7 NNMT NOTCH1 NPC1 NPR2 NR1D2 NRBF2 NRP1 NSMAF NSMCE3 NSUN7 NT5C3A NTF4 NTN4 NUDT16 NUDT4 OBSCN OPHN1 OPLAH OPTN ORAI2 ORAI3 OSBP OSBPL1A OSBPL6 OTUD4 OTULIN P4HA2 PABPC1 PABPC4 PAFAH1B1 PAIP1 PALS2 PAMR1 PAPPA PAPPA2 PARD3 PARD3B PARP8 PARVA PAWR PCF11 PCGF5 PCM1 PCNT PCNX1 PCNX4 PDCD4 PDE1C PDE4DIP PDE8A PDP1 PER2 PER3 PFN2 PGGT1B PGPEP1 PGRMC2 PHACTR3 PHF10 PHF21A PHF3 PHLDB2 PHYKPL PIGP PIK3C2A PIK3CA PIK3IP1 PIKFYVE PIP4P2 PKD2 PLA2R1 PLEKHA2 PLEKHA3 PLEKHA6 PLEKHG1 PLEKHG4 PLPP5 PLXNA3 PNISR PNPO POGK POGLUT1 POLR1A POLR2M POLR3C POPDC1 POSTN PPP1R14C PPP1R3C PPP2R2A PPP3CA PPP3CC PPP4R4 PPTC7 PRELID3A PRKAB2 PRKCZ PROSER1 PROSER2 PRSS12 PSAP PSG4 PSTPIP2 PTAR1 PTP4A1 PTP4A2 PTPN14 PTTG1IP PTX3 PURB PUS7L PVR PXDC1 PXYLP1 QKI QTMAN R3HDM1 RAB11FIP2 RAB2A RAB32 RAB39B RAB3GAP1 RAB6A RAB8B RACK1 RAD23B RAD50 RALA RANBP9 RAP1B RAPGEF1 RASA1 RASSF6 RASSF9 RAVER2 RBAK RBBP8 RBCK1 RBM18 RBM7 RBMS3 RCN1 RCOR3 REEP5 RERE RESF1 REST RETSAT REV3L RFX2 RHEB RHOBTB1 RHOQ RIOK3 RIOX2 RMP64 RNASEH2B RNF125 RNF128 RNF13 RNF130 RNF14 RNF180 RNF19A RNF20 RNF215 RNF216 RNF38 RNF6 RNFT1 ROCK1 RPAP2 RPL12 RPS27L RPS29 RRAGB RRAS2 RRM2B RSBN1L RSF1 RSL1D1 RSPRY1 RTN3 RTN4RL1 RUNDC1 RWDD2A RWDD2B S1PR5 SACM1L SAMD13 SATB1 SBF2 SCAF11 SCARB2 SCFD1 SDAD1 SDCBP SEC24A SEC31A SEC61A1 SEC62 SECISBP2L SEL1L SEL1L3 SENP6 SEPHS2 SEPTIN10 SERPINE2 SESN2 SESN3 SETD5 SETX SFXN3 SGK3 SGTB SH3BGRL SH3BGRL2 SHMT2 SHOC2 SIAE SIK3 SIPA1L1 SIRT5 SIX4 SKAP2 SKIL SLC15A2 SLC22A15 SLC22A3 SLC22A5 SLC25A27 SLC25A29 SLC25A36 SLC25A38 SLC29A2 SLC29A4 SLC2A12 SLC35B1 SLC39A14 SLC41A2 SLC43A1 SLC49A4 SLC6A15 SLC9B2 SLC9D1 SLFN5 SLIT3 SLX4IP SMARCA2 SMARCD2 SMCHD1 SMIM19 SMOX SNCA SND1 SNRPA SNX2 SNX24 SNX33 SOCS2 SOS2 SOX12 SPATS2 SPECC1L SPIN1 SPOCK1 SPOPL SPPL2A SPPL3 SPTBN1 SPX SQSTM1 SRD5A1 SRD5A3 SRGAP1 SRGAP3 SRP19 SRPK2 SRPRB SRPX SRSF4 SSBP2 SSR1 ST3GAL2 ST6GAL1 ST6GALNAC2 ST6GALNAC5 ST7L STIM1 STK24 STK4 STRADB STX5 SULT1E1 SUPT3H SUPV3L1 SUZ12 SYBU SYDE2 SYNE1 SYNE2 SYNGR2 SYT7 SYTL1 SYTL3 TACC2 TAF1 TAF10 TAOK1 TAOK3 TATDN1 TAX1BP1 TBC1D15 TBC1D5 TBC1D9 TBL1X TBL2 TCEAL1 TCEAL3 TCEAL4 TCF12 TCP11L1 TDRP TENT4B TEP1 TES TESK1 TGFB2 TGFBR1 THAP12 THBS3 THEM4 THRA THSD1 TIA1 TIGD2 TIPRL TJAP1 TLCD5 TLK1 TLR1 TM7SF3 TMA16 TMC6 TMEM131 TMEM150A TMEM168 TMEM231 TMEM263 TMEM43 TMEM47 TMEM52 TMEM80 TMEM87A TMF1 TMX4 TNFRSF18 TNRC6B TOGARAM1 TOM1 TP53 TP53INP1 TPD52L1 TRABD2A TRAM1 TRAPPC6B TRIM2 TRIM27 TRIM33 TRIM36 TRIM52 TRIP11 TRMT10B TRNP1 TRPC1 TRPM7 TSLP TSPYL2 TSTD2 TTC14 TTC17 TTC19 TTLL1 TUT4 TXNDC15 TYW3 TYW5 UAP1 UAP1L1 UBAP2 UBE2B UBE2H UBE2R2 UBIAD1 UBN2 UBTD2 UBXN2B UBXN4 UCHL3 UFM1 UGDH UGP2 UNC5B UPF3B URI1 USP25 USP53 USPL1 UTRN VANGL2 VIM VPS13C VPS26A VPS36 VPS37A VPS8 WAPL WARS1 WASHC4 WASL WBP1 WDFY1 WDFY3 WDR13 WDR19 WDR5B WFS1 WIPI1 WNT3 XPA XPC XPR1 XRRA1 YDJC YPEL5 ZBTB10 ZBTB14 ZBTB21 ZBTB25 ZBTB33 ZBTB44 ZBTB47 ZBTB8A ZC3H8 ZCRB1 ZDBF2 ZDHHC17 ZEB1 ZFAND2A ZFAND3 ZFP28 ZFP36L1 ZFP36L2 ZFP64 ZFP90 ZFYVE16 ZKSCAN1 ZKSCAN5 ZKSCAN7 ZMAT3 ZMYM5 ZMYM6 ZMYND11 ZMYND8 ZNF12 ZNF121 ZNF134 ZNF140 ZNF141 ZNF146 ZNF160 ZNF181 ZNF182 ZNF195 ZNF197 ZNF213 ZNF214 ZNF219 ZNF248 ZNF26 ZNF260 ZNF264 ZNF280D ZNF292 ZNF302 ZNF326 ZNF329 ZNF331 ZNF33B ZNF354A ZNF354B ZNF37A ZNF383 ZNF417 ZNF431 ZNF468 ZNF470 ZNF484 ZNF493 ZNF501 ZNF502 ZNF528 ZNF529 ZNF543 ZNF555 ZNF561 ZNF566 ZNF567 ZNF570 ZNF594 ZNF605 ZNF606 ZNF608 ZNF609 ZNF614 ZNF621 ZNF638 ZNF644 ZNF652 ZNF654 ZNF655 ZNF664 ZNF665 ZNF674 ZNF721 ZNF766 ZNF773 ZNF780B ZNF816 ZNF84 ZNF841 ZNF875 ZNF91 ZP3 ZSCAN29 ZSCAN31 ZXDA

Column: media-4.xlsx-cluster7_1118genes-Gene_name
Caption: analysis, and detected 435 genes that were differentially expressed between TCDD-treated siCtrl and siTFAP2A (**Supplementary Data 4**)
Genes (1105): AAK1 AASDHPPT AASS ABCD4 ABI2 ACADSB ACAP2 ACP6 ACSF2 ACSF3 ACSL3 ACSS1 ACVR1 ACVR1B ADAM10 ADCY9 ADD3 ADGRG1 ADH5 ADNP AEBP2 AHNAK2 AHR AKAP6 AKAP9 AKT3 ALCAM ALDH6A1 ALG2 ALS2 AMIGO2 AMOTL2 ANAPC16 ANK2 ANKH ANKMY1 ANKMY2 ANKRD28 ANKRD36C ANKRD50 ANKRD6 ANP32B ANXA7 AOPEP AOX1 AP2A2 AP3M2 APBB2 APBB3 APH1B APP APPL1 ARB2A ARF4 ARFGAP3 ARFGEF1 ARHGAP10 ARHGAP12 ARHGAP21 ARHGAP26 ARHGAP35 ARHGAP42 ARHGAP5 ARHGEF10 ARHGEF28 ARHGEF7 ARID4A ARID4B ARL2BP ARL6IP5 ARMCX3 ARSD ARVCF ASAP1 ASF1A ASPHD2 ATF1 ATF2 ATF6 ATF6B ATF7IP2 ATM ATP11C ATP13A4 ATP2A2 ATP2B1 ATRN ATRX ATXN1 AUTS2 AXL AZI2 B4GALT6 BASP1 BAZ2A BBC3 BCAM BCAT1 BCL11A BCL2L1 BCL2L13 BEND6 BEND7 BET1L BEX2 BEX4 BFAR BHLHE41 BICD1 BLOC1S2 BLTP1 BLTP3A BMPR2 BOD1L1 BRD4 BRMS1L BTN2A1 BUD31 C12orf75 C14orf132 C1GALT1 C1RL C1orf216 C1orf54 C22orf23 C9orf85 CACFD1 CACNB1 CAMSAP2 CARF CARMIL1 CASK CASP3 CBLB CBX4 CCDC112 CCDC149 CCDC171 CCDC174 CCDC50 CCDC6 CCDC7 CCDC80 CCDC88C CCDC90B CCDC91 CCNA1 CCNDBP1 CCNT2 CCSER2 CCT6B CD109 CD164 CD226 CD86 CD99L2 CDC14A CDC42BPA CDC42SE2 CDH1 CDH3 CDH4 CDHR1 CDK13 CDK19 CDK2AP2 CDK9 CDKN2AIP CDNF CDV3 CEBPD CELF2 CEP68 CEP95 CERT1 CFAP263 CFAP68 CGRRF1 CHI3L2 CIART CIRBP CLASP1 CLGN CLIC4 CLMN CLN5 CLPTM1L CLSTN3 CLTCL1 CMKLR2 CMTM4 CNNM4 CNOT6 CNOT6L COA8 COBLL1 COG5 COL17A1 COL1A2 COL3A1 COL4A5 COL5A2 COL6A3 COQ8A COX19 CPD CPEB4 CPLANE2 CPQ CPSF4 CRAT CREB3L2 CRIM1 CRLS1 CRYAB CRYBG3 CSGALNACT2 CSNK1G1 CSNK2A1 CSRNP2 CTBP2 CTBS CTIF CTNNAL1 CTSK CUL7 CWC22 CXCL2 CYB5D2 CYBRD1 CYLD CYP20A1 CYP2R1 CYP2S1 CYP2U1 CYSTM1 CYTH3 DBN1 DCAF17 DCAF5 DCP2 DCUN1D2 DCUN1D4 DEAF1 DERL2 DGKE DHRS12 DHRS13 DIS3L DIXDC1 DKK3 DMD DMGDH DNAAF9 DNAH14 DNAJB2 DNAJB4 DNAJC1 DNAJC15 DNAJC18 DNAJC6 DNASE2 DOP1B DSC3 DSE DSG2 DST DTX4 DUSP12 DUSP16 DYRK3 DZIP3 EAF2 ECI1 ECPAS EDA2R EDN1 EEA1 EEF2 EEIG1 EFCAB7 EFEMP1 EFHC1 EFR3A EGFR EIF3J EIF4EBP1 EIF4ENIF1 EIF5 ELF2 ELMOD2 EMB EPB41 EPB41L4A EPS8 EPS8L2 ERAP1 ERBIN ERICH2 ERMP1 ERN1 ESYT2 ETFRF1 ETNK2 EVC EVC2 FADS3 FAM107B FAM110B FAM120AOS FAM171B FAM185A FAM193B FAM227B FAP FAR1 FASTKD3 FBLN1 FBXL2 FBXO11 FBXO25 FBXO32 FBXO4 FBXW7 FGD4 FGGY FIBIN FILIP1L FKBP5 FKBP9 FLRT2 FNBP1L FNBP4 FNDC3A FNDC3B FOLR3 FOXK2 FOXO3 FOXP4 FRMD4B FSBP FSD1L FSTL4 FYRD1 FZD10 FZD3 G6PC3 GABARAPL1 GCAT GCC1 GCC2 GCLC GDI1 GFPT1 GJA5 GK GLB1 GLUL GNB1 GNPDA1 GOLGA8B GOLGB1 GOLPH3 GOLT1B GPCPD1 GPNMB GPR137B GPR176 GPR87 GRIP1 GSE1 GTF2A1 GTF2H1 GULP1 GZF1 H6PD HACD1 HACD2 HAGHL HDLBP HEATR1 HELZ HEPHL1 HGSNAT HILPDA HLCS HNRNPA1L2 HOXA9 HPS4 HSD17B8 HSF2BP HSPA9 ICA1 ICE1 ID4 IDH1 IFRD1 IFT38 IGF2BP2 IGF2BP3 IGF2R IL15 IL18 IL18R1 ILRUN IMMP2L IMPACT INKA2 INPP5D IRAK1BP1 IRS2 ISCU ITM2A ITM2B ITPRIPL2 ITSN1 JADE1 JAK1 JMJD1C JOSD1 JPH1 KANSL1 KANSL2 KANSL3 KCNJ5 KDM3A KIAA0319L KIAA0753 KIDINS220 KIF16B KIF26B KLC4 KLF8 KLHL29 KLHL5 KLHL8 KLHL9 KMT2E KMT5B KRABD4 KRI1 KRT15 KTN1 L3MBTL4 LACTB2 LAMA1 LAMA4 LAMB2 LAMB3 LAMP3 LAPTM4A LARP6 LCA5 LCA5L LCOR LDB1 LDLRAD3 LENG8 LEPROT LFNG LGALS3 LHFPL6 LIAS LIFR LIMS1 LIPA LITAF LMTK1 LONP1 LPAR2 LRAT LRBA LRCH3 LRP1 LRR1 LRRC8D LRRFIP2 LSM14B LTBP3 LURAP1L MACO1 MAP1B MAP1LC3B MAP2 MAP3K12 MAP3K2 MARK1 MARVELD2 MBNL2 MCFD2 MCOLN3 MCTP1 MDM4 ME2 MED10 MEF2A MEF2D MET METTL4 METTL6 METTL8 MEX3C MFAP3L MGAT4A MIA3 MICAL2 MIER1 MIF4GD MKRN1 MLH1 MME MMP14 MMP2 MOCOS MPHOSPH9 MRAS MSANTD4 MSC MSI2 MSRB3 MT1X MTDH MTM1 MTMR3 MTRFR MTRR MTURN MTUS1 MXD4 MYADM MYO1B MYO1E MYO5A MYO6 MYO9A NAA35 NAP1L2 NAV2 NBPF1 NBPF10 NBPF15 NCK1 NCKAP5L NCOA2 NCOR1 NCR3LG1 NEDD4 NEK1 NEMF NEURL1B NFE2L1 NFIA NFIB NFIC NFYC NHLH2 NHSL1 NIBAN1 NID1 NIPAL2 NIPAL3 NIPSNAP2 NKTR NLRP1 NME6 NME7 NNMT NOTCH1 NPC1 NPR2 NR1D2 NRBF2 NRP1 NSMAF NSMCE3 NSUN7 NT5C3A NTF4 NTN4 NUDT16 NUDT4 OBSCN OPHN1 OPLAH OPTN ORAI2 ORAI3 OSBP OSBPL1A OSBPL6 OTUD4 OTUD7B OTULIN P4HA2 PABPC1 PABPC4 PAFAH1B1 PAIP1 PAMR1 PAPPA PAPPA2 PARD3 PARD3B PARP8 PARVA PAWR PCF11 PCGF5 PCM1 PCNT PCNX1 PCNX4 PDCD4 PDE1C PDE4DIP PDE8A PDP1 PER2 PER3 PFN2 PGGT1B PGPEP1 PGRMC2 PHACTR3 PHF10 PHF21A PHF3 PHLDB2 PHYKPL PIGP PIK3C2A PIK3CA PIK3IP1 PIKFYVE PIP4P2 PKD2 PLA2R1 PLEKHA2 PLEKHA3 PLEKHA6 PLEKHG1 PLEKHG4 PLPP5 PLXNA3 PNISR PNPO POGK POGLUT1 POLR1A POLR2M POLR3C POPDC1 POSTN PPP1R14C PPP1R3C PPP2R2A PPP3CA PPP3CC PPP4R4 PPTC7 PRELID3A PRKAB2 PRKCZ PROSER1 PROSER2 PRRC2B PRSS12 PSAP PSG4 PSTPIP2 PTAR1 PTP4A1 PTP4A2 PTPN14 PTTG1IP PTX3 PURB PUS7L PVR PXDC1 PXYLP1 QKI QTMAN R3HDM1 RAB11FIP2 RAB2A RAB32 RAB39B RAB3GAP1 RAB6A RAB8B RACK1 RAD23B RAD50 RALA RANBP9 RAP1B RAPGEF1 RASA1 RASSF6 RASSF9 RAVER2 RBAK RBBP8 RBCK1 RBM18 RBM7 RBMS3 RCN1 RCOR3 REEP5 RERE RESF1 REST RETSAT REV3L RFX2 RHEB RHOBTB1 RHOQ RIOK3 RIOX2 RMP64 RNASEH2B RNF115 RNF125 RNF128 RNF13 RNF130 RNF14 RNF180 RNF19A RNF20 RNF215 RNF216 RNF38 RNF6 RNFT1 ROCK1 RPAP2 RPL12 RPS27L RPS29 RRAGB RRAS2 RRM2B RSBN1L RSF1 RSL1D1 RSPRY1 RTN3 RTN4RL1 RUNDC1 RWDD2A RWDD2B S1PR5 SACM1L SAMD13 SATB1 SBF2 SCAF11 SCARB2 SCFD1 SDAD1 SDCBP SEC24A SEC31A SEC61A1 SEC62 SECISBP2L SEL1L SEL1L3 SENP6 SEPHS2 SERPINE2 SESN2 SESN3 SETD5 SETX SFXN3 SGK3 SGTB SH3BGRL SH3BGRL2 SHMT2 SHOC2 SIAE SIK3 SIPA1L1 SIRT5 SIX4 SKAP2 SKIL SLC15A2 SLC22A15 SLC22A3 SLC22A5 SLC25A27 SLC25A29 SLC25A36 SLC25A38 SLC29A2 SLC29A4 SLC2A12 SLC35B1 SLC39A14 SLC41A2 SLC43A1 SLC49A4 SLC6A15 SLC9B2 SLC9D1 SLFN5 SLIT3 SLX4IP SMARCA2 SMARCD2 SMCHD1 SMIM19 SMOX SNCA SND1 SNRPA SNX2 SNX24 SNX33 SOCS2 SOS2 SOX12 SPATS2 SPECC1L SPIN1 SPOCK1 SPOPL SPPL2A SPPL3 SPTBN1 SPX SQSTM1 SRD5A1 SRD5A3 SRGAP1 SRGAP3 SRP19 SRPK2 SRPRB SRPX SRSF4 SSBP2 SSR1 ST3GAL2 ST6GAL1 ST6GALNAC2 ST6GALNAC5 ST7L STIM1 STK24 STK4 STRADB STX5 SULT1E1 SUPT3H SUPV3L1 SUZ12 SYBU SYDE2 SYNE1 SYNE2 SYNGR2 SYT7 SYTL1 SYTL3 TACC2 TAF1 TAF10 TAOK1 TAOK3 TATDN1 TAX1BP1 TBC1D15 TBC1D5 TBC1D9 TBL1X TBL2 TCEAL1 TCEAL3 TCEAL4 TCF12 TCP11L1 TDRP TENT4B TEP1 TES TESK1 TGFB2 TGFBR1 THAP12 THBS3 THEM4 THRA THSD1 TIA1 TIGD2 TIPRL TJAP1 TLCD5 TLK1 TLR1 TM7SF3 TMA16 TMC6 TMEM131 TMEM150A TMEM168 TMEM231 TMEM263 TMEM43 TMEM47 TMEM52 TMEM80 TMEM87A TMF1 TMX4 TNFRSF18 TNRC6B TOGARAM1 TOM1 TP53 TP53INP1 TPD52L1 TRABD2A TRAM1 TRAPPC6B TRIM2 TRIM27 TRIM33 TRIM36 TRIM52 TRIP11 TRMT10B TRNP1 TRPC1 TRPM7 TSLP TSPYL2 TSTD2 TTC14 TTC17 TTC19 TTLL1 TUT4 TXNDC15 TYW3 TYW5 UAP1 UAP1L1 UBAP2 UBE2B UBE2H UBE2R2 UBIAD1 UBN2 UBTD2 UBXN2B UBXN4 UCHL3 UFM1 UGDH UGP2 UNC5B UPF3B URI1 USP25 USP53 USPL1 UTRN VANGL2 VIM VPS13C VPS26A VPS36 VPS37A VPS8 WAPL WARS1 WASHC4 WASL WBP1 WDFY1 WDFY3 WDR13 WDR19 WDR5B WFS1 WIPI1 WNT3 XPA XPC XPR1 XRRA1 YDJC YPEL5 ZBTB10 ZBTB14 ZBTB21 ZBTB25 ZBTB33 ZBTB44 ZBTB47 ZBTB8A ZC3H8 ZCRB1 ZDBF2 ZDHHC17 ZEB1 ZFAND2A ZFAND3 ZFP28 ZFP36L1 ZFP36L2 ZFP64 ZFP90 ZFYVE16 ZKSCAN1 ZKSCAN5 ZKSCAN7 ZMAT3 ZMYM5 ZMYM6 ZMYND11 ZMYND8 ZNF12 ZNF121 ZNF134 ZNF140 ZNF141 ZNF146 ZNF160 ZNF181 ZNF182 ZNF195 ZNF197 ZNF213 ZNF214 ZNF219 ZNF248 ZNF26 ZNF260 ZNF264 ZNF280D ZNF292 ZNF302 ZNF326 ZNF329 ZNF331 ZNF33B ZNF354A ZNF354B ZNF37A ZNF383 ZNF417 ZNF431 ZNF468 ZNF470 ZNF484 ZNF493 ZNF501 ZNF502 ZNF528 ZNF529 ZNF543 ZNF555 ZNF561 ZNF566 ZNF567 ZNF570 ZNF594 ZNF605 ZNF606 ZNF608 ZNF609 ZNF614 ZNF621 ZNF638 ZNF644 ZNF652 ZNF654 ZNF655 ZNF658 ZNF664 ZNF665 ZNF674 ZNF721 ZNF766 ZNF773 ZNF780B ZNF816 ZNF84 ZNF841 ZNF875 ZNF91 ZP3 ZSCAN29 ZSCAN31 ZXDA
